Paper: PMC9822106 (part 139 of 178)
Source: Rummagene, which extracts columns of genes from supplementary tables. Genes are given as human symbols even where the study used another organism, and not in the table's order.

Column: pcbi.1010761.s009.xlsx-Fib_GEMs-V27
Genes (17): TFF3, TNXB, TM4SF18, UGDH, CPE, IGFBP4, MGST1, MSC, FAM3D, TPM1, RAMP1, SMPD1, PDK4, CCDC71L, FOXP3, S100A2, SPINK6

Column: pcbi.1010761.s009.xlsx-Fib_GEMs-V28
Genes (17): PCDH17, RNASE7, ADAM12, RNF130, FRMD3, LGALS2, SMIM22, MT2A, MACIR, PCOLCE, KLRF1, CAVIN1, TIMP1, S100A9, IL32, LAPTM4A, NFIB

Column: pcbi.1010761.s009.xlsx-Fib_GEMs-V29
Genes (17): LEPR, CD200, HSPH1, FPR1, SNX9, KLRK1, TIMP1, EPS8L1, CD36, C19orf38, ACTC1, NFKBIA, PKIB, BMF, ITM2C, DKK3, EGR1

Column: pcbi.1010761.s009.xlsx-Fib_GEMs-V30
Genes (19): PFKFB3, NPDC1, WWTR1, VIM, PRAM1, ASAH1, COL6A2, WNT2, PROK2, LTF, CST3, MS4A1, FHL1, FST, ZNF180, MMP10, ATP2B1, NTRK1, LILRA1

Column: pcbi.1010761.s009.xlsx-Fib_GEMs-V31
Genes (18): FAM177B, ADAM12, CD59, SPRR1B, GNG8, NPIPB15, KRT7, CLDN3, SPINK6, SERPINF1, C3, CALD1, VCAN, MMP11, RHOBTB3, PGF, TSC22D1, MYCT1

Column: pcbi.1010761.s009.xlsx-Fib_GEMs-V32
Genes (18): LPAR6, ZBED2, SERPING1, PAGE2, PLAU, MGST2, VIM, RAI14, KLRD1, ACTA1, CD14, TYMS, FBRSL1, BGN, CD302, CYBRD1, CLEC4D, ROBO4

Column: pcbi.1010761.s009.xlsx-Fib_GEMs-V33
Genes (18): IGFBP2, MTUS1, ARMCX3, MYL9, SMIM22, KLRC2, CORO1C, KDM1B, NCR1, LMNA, CSGALNACT1, TLR8, TNC, C2, SCEL, CD300LB, IGFBP5, TF

Column: pcbi.1010761.s009.xlsx-Fib_GEMs-V34
Genes (17): TNFRSF1B, COMP, AGR2, CRADD, SPON2, SFRP2, SGMS2, RGS5, SLC1A7, MFSD11, CRIM1, SULF1, TDRD9, RNF39, RASSF4, MAP3K8, ITGAM

Column: pcbi.1010761.s009.xlsx-Fib_GEMs-V35
Genes (18): LGMN, SFRP1, CTSV, CLEC12A, APCDD1, PDLIM1, R3HDM2, GTF2B, BGN, FGF4, RPL7, HYAL2, FAM162B, FBN2, MAFF, PRSS57, ACTL8, SLC24A1

Column: pcbi.1010761.s009.xlsx-Fib_GEMs-V36
Genes (18): CDA, PTGDR, CYP24A1, FSTL1, CD248, ZEB2, INSIG1, TIMD4, RAMP3, SDC1, LGALS1, CREB5, GBP3, LGALS7, NAIP, MNDA, VNN1, C1QTNF3

Column: pcbi.1010761.s009.xlsx-Fib_GEMs-V37
Genes (18): CEBPB, MX1, SMPD3, CLCA2, FOSL2, CSTB, IL11, LTF, LAPTM4A, ZNF764, STAB1, CTSL, NREP, KIF22, SEMA3C, VCAN, CES1, NKG7

Column: pcbi.1010761.s009.xlsx-Fib_GEMs-V38
Genes (17): CYP24A1, CDH13, KRT7, GZMH, CDK11B, TMEM200A, FRMD4B, HSPB1, CAVIN3, LMTK2, CRCT1, SIRAL2, DPT, CR1, SOD2, CCN2, KRT17

Column: pcbi.1010761.s009.xlsx-Fib_GEMs-V39
Genes (18): TSGA10, LHFPL6, NTRK2, NFAM1, CHIT1, ZC3H12A, PRCP, P4HA1, FTH1, TMEM244, TIMP1, BST1, PGD, USP18, CAVIN2, C5AR2, ZNF80, IGFL2

Column: pcbi.1010761.s009.xlsx-Fib_GEMs-V40
Genes (18): GPM6B, SH2D3C, LAMC1, UGCG, FTL, PTGIS, RAI14, NPPC, FN1, LGALS7B, SERAC1, NFIB, KCNE1, MEST, SELENOM, GZMA, PTGS1, AKAP5

Column: pcbi.1010761.s009.xlsx-Fib_GEMs-V41
Genes (19): GZMM, GAPDH, TAGLN, MYL9, ANXA3, PRXL2A, SOD3, S1PR1, PDE4DIP, SOD2, THY1, COL1A1, HK3, TXNIP, ITGB6, ZDHHC1, PURA, OASL, MAD2L1

Column: pcbi.1010761.s009.xlsx-Fib_GEMs-V42
Genes (17): ARL4A, NRGN, INHBA, APOD, FTH1, GSN, IFITM3, OVOL1, GZMM, SERINC2, ZNF487, TXNIP, GPNMB, IFI44L, TLR4, IL36G, G0S2

Column: pcbi.1010761.s009.xlsx-Fib_GEMs-V43
Genes (17): DUSP1, TPM2, SLC16A3, COL12A1, KLRB1, PIGR, CD68, CHST2, PITX1, SPRR2F, CST3, MEGF9, LY96, MEST, ACKR1, TSHZ2, TNFRSF12A

Column: pcbi.1010761.s009.xlsx-Fib_GEMs-V44
Genes (17): DUSP1, AKAP12, IRAK3, PYHIN1, GPNMB, TYMP, P4HA1, TOX2, EMILIN1, MYL9, TMEM255B, ZFP91, AMTN, SGK1, INHBA, MSMB, C1R

Column: pcbi.1010761.s009.xlsx-Fib_GEMs-V45
Genes (19): PI16, BNIP3L, EPS8, RAB33A, SIGLEC1, DKK3, GLIPR2, PBXIP1, SCG5, SOCS3, LILRA5, HOXD9, DENND11, CEBPB, KIF22, FOS, PTN, BAG3, CCL5

Column: pcbi.1010761.s009.xlsx-Fib_GEMs-V46
Genes (17): CDH11, PLAU, POSTN, CRIP2, PHLDA1, NUPR1, AIF1, DSP, COL5A2, MGST1, FGFBP2, H2AZ1, TCIM, PTPRE, MS4A6A, TMPRSS11B, PHLDA2

Column: pcbi.1010761.s009.xlsx-Fib_GEMs-V47
Genes (18): SERPINH1, PCBP3, MAP1B, SAMD9L, IFI27, GAS7, FAM167B, SOCS2, IL24, ARHGAP12, CMTM2, TPPP3, S100A4, NTRK2, IGFBP6, ZNF570, COL14A1, AZGP1

Column: pcbi.1010761.s009.xlsx-Fib_GEMs-V48
Genes (17): THBS2, IGFBP5, CITED2, FBLN2, KLF2, CSF1, AKR1C3, MICAL2, OAS1, HES4, PDE2A, CTSW, SPRR2G, CDC20, KREMEN2, SAT1, USP11

Column: pcbi.1010761.s009.xlsx-Fib_GEMs-V49
Genes (16): CPQ, DOK3, TMPRSS11E, COL5A3, FBLN1, SOD2, ZNF267, GK, LTBP4, SDC2, EFNA1, PLBD1, SYT15, DSG3, SMIM14, SIRPG

Column: pcbi.1010761.s009.xlsx-Fib_GEMs-V50
Genes (19): CLEC7A, UAP1, PLPP1, GGT5, TXN, CTLA4, GIMAP7, CTSZ, JUN, PTHLH, PRF1, PPIC, STATH, DLEU7, RPL3, LGALS3, PCOLCE, NOMO3, TDO2

Column: pcbi.1010761.s009.xlsx-Fib_GEMs-V51
Genes (17): HEXIM1, CLDN10, TNFRSF17, LST1, LTA, PDLIM4, NBR1, SERPINH1, SOX2, IGFBP4, NR3C1, FXYD1, TCEAL9, IL3RA, MARCKSL1, LIPT1, TMEM158

Column: pcbi.1010761.s009.xlsx-Fib_GEMs-V52
Genes (16): TUBA1C, RCSD1, SERPINA1, RCAN2, KREMEN2, CD59, EMP1, SPARCL1, SMARCA2, MYOM2, ENG, BPGM, KLF4, PHLDA1, CFD, FTL

Column: pcbi.1010761.s009.xlsx-Fib_GEMs-V53
Genes (18): EOMES, KREMEN2, TNFRSF12A, KDM6B, CXCL9, NIBAN2, STS, CD300E, SCGB1A1, CD70, PDGFRB, SAT1, CD55, FABP4, IER3, STAT2, NCF2, KANK3

Column: pcbi.1010761.s009.xlsx-Fib_GEMs-V54
Genes (17): CEBPB, CAVIN1, CCN1, P2RY13, TXK, RGCC, ACAT1, CXCL13, CXCL10, SPARCL1, COL7A1, CDKN1A, TYMP, FDCSP, COL10A1, GSTP1, LTA4H

Column: pcbi.1010761.s009.xlsx-Fib_GEMs-V55
Genes (16): PLXDC2, C1orf21, SHROOM4, SELENOP, ID1, CAVIN3, RGS13, PSAP, MYH11, PMAIP1, TWIST2, CLDN7, STARD3, ERGIC1, NAMPT, PFN2

Column: pcbi.1010761.s009.xlsx-Fib_GEMs-V56
Genes (17): ITGB2, TIMP2, LIN7A, CCL2, EPAS1, ITGA1, PAGE2, ZMYND11, HAS2, CD1A, SYNPO, THBS4, TPM1, CTSL, CLMN, FTL, RGS13

Column: pcbi.1010761.s009.xlsx-Fib_GEMs-V57
Genes (16): CD93, OMD, PODXL, TENT5A, CYP24A1, TBX21, CDKN1A, LRRC25, S100A11, MGP, CNN3, MMP13, THBS2, CHN1, MDFIC, CIART

Column: pcbi.1010761.s009.xlsx-Fib_GEMs-V58
Genes (18): A2M, SLFN13, PATL2, ISG15, LRP1, MXRA8, MAPKAPK2, BNIP3L, MS4A7, CXCL5, PRMT9, PLXDC1, MYL2, CSF2, AQP9, RASGRP3, IGFBP2, BCAT1

Column: pcbi.1010761.s009.xlsx-Fib_GEMs-V59
Genes (19): MME, CEBPB, PROX1, ACAA2, FAM43A, SPI1, UAP1, ADM, YBX3, PTCRA, TK1, ADAMTS2, CPE, PPIAL4G, UGDH, EGFL6, NR2F1, FDCSP, CD200

Column: pcbi.1010761.s009.xlsx-Fib_GEMs-V60
Genes (18): BICRAL, CAVIN3, CST7, PELI1, SDC2, SYNE2, HAS2, YBX3, HNMT, TUBA1A, STC2, PPP3CB, RGS16, RTN1, CHST13, CD9, S100A6, TNFSF10

Column: pcbi.1010761.s009.xlsx-Fib_GEMs-V61
Genes (18): TNFAIP6, WNT2, CD300LF, CLDN1, ACTA2, NKD2, TOX, TMEM176A, CD34, ETS2, DEPP1, SEC24D, STK36, RNF144B, FBLN2, EMP1, DDIT4, OAF

Column: pcbi.1010761.s009.xlsx-Fib_GEMs-V62
Genes (15): EGR1, NUP214, NIBAN1, PTPRB, IFI27, LIMA1, C1S, PLXDC2, CLDN3, GPR162, BFSP2, IFI44, OLFML3, PLAUR, CAV1

Column: pcbi.1010761.s009.xlsx-Fib_GEMs-V63
Genes (19): COL3A1, CNN3, HAL, AJM1, SHTN1, SAT1, MEF2C, CLEC4A, PSAP, BFSP2, RHOJ, KRT6A, PTGES, SAMD3, ITM2C, NCOA7, PPIC, ARRDC4, THBS1

Column: pcbi.1010761.s009.xlsx-Fib_GEMs-V64
Genes (16): GPBAR1, C11orf96, SLC38A10, TPM2, SLC16A3, VNN2, C2orf42, PTHLH, ODAPH, OAS2, LGALS1, STEAP1, KRT14, SRPX, LMO2, THBS1

Column: pcbi.1010761.s009.xlsx-Fib_GEMs-V65
Genes (18): PRSS23, CCNB1, STX12, PRRX1, PAPPA, MGP, REL, NPDC1, IFITM3, MTMR11, NFIB, SOSTDC1, NFKBIA, TNFRSF9, LRP1, SLC11A1, DCN, FCHSD1

Column: pcbi.1010761.s009.xlsx-Fib_GEMs-V66
Genes (18): SENP6, CYSRT1, GNLY, AXL, GPC3, GASK1B, WWTR1, PACSIN1, LAPTM4A, CALML3, SERPING1, PHLDA2, CSRP2, COL4A2, PLK2, IFI27, ABHD15, ZGLP1

Column: pcbi.1010761.s009.xlsx-Fib_GEMs-V67
Genes (16): ACKR1, OLFML2B, UAP1, LGALS3, APMAP, DDIT3, BGN, TNNT1, APOBEC3H, PTAFR, ANKRD28, CYP1B1, PNP, RHOB, TOR1AIP2, PPP1R14A

Column: pcbi.1010761.s009.xlsx-Fib_GEMs-V68
Genes (18): ANXA3, NEFL, LST1, FCRL3, ANKRD35, FGD4, PALM, H2AX, TPM2, HBB, ETS2, PTGES, PRSS23, STC2, CCPG1, SERPINH1, HHEX, FOS

Column: pcbi.1010761.s009.xlsx-Fib_GEMs-V69
Genes (18): ELL2, FTL, RUNX1T1, RAB3D, INSR, COXFA4L3, PLAT, C5AR1, FAP, ATP6V1B2, METTL18, VCAN, BEX3, FCRL3, AKR1B10, LTF, TIMP3, COL1A2

Column: pcbi.1010761.s009.xlsx-Fib_GEMs-V70
Genes (19): ZNF683, CRIP2, TXNIP, PMP22, KLF2, HES4, CLCA2, FCRL3, COL4A1, RPAP2, SELENOM, CLEC4G, LILRB2, MTMR12, PRCP, CHN1, PLK1, ADAMTS2, BIRC3

Column: pcbi.1010761.s009.xlsx-Fib_GEMs-V71
Genes (18): ITIH5, TMPRSS11D, PLEKHH2, CCL4, LAMA4, NRG1, THY1, PCOLCE2, P2RY13, BASP1, ACTA2, CXCR3, SPOP, FBN1, STMN1, SPARC, APOC1, TMEM204

Column: pcbi.1010761.s009.xlsx-Fib_GEMs-V72
Genes (18): COL1A1, PDGFB, CAV1, CLCA4, TAGLN, P2RY14, LRRC25, S100A13, LOXL2, ACACB, IL33R, CD248, IL6ST, PDLIM3, S100A6, TF, FGF4, APOD

Column: pcbi.1010761.s009.xlsx-Fib_GEMs-V73
Genes (17): CTSD, COL6A2, HMOX1, TMEM106B, GBP3, EDN1, NBL1, PRG4, SAA1, ASAP1, NFAM1, TNFAIP2, EGFL6, ANKS1B, TPM2, SHTN1, LGMN

Column: pcbi.1010761.s009.xlsx-Fib_GEMs-V74
Genes (16): FRZB, COL12A1, COL10A1, PPFIBP1, NFKBIA, RASSF2, KLK5, ASB2, MCM7, SPRR2D, THY1, C5AR1, TUBA1A, ETS2, DXO, PLAUR

Column: pcbi.1010761.s009.xlsx-Fib_GEMs-V75
Genes (18): CTSC, COL5A2, ESAM, PHF7, CD34, CENPW, C1QC, FSTL1, ATP6V1B2, MCEMP1, SPARC, RSAD2, CTSB, POU2F2, NHERF2, SPRR2E, CFD, C1R

Column: pcbi.1010761.s009.xlsx-Fib_GEMs-V76
Genes (18): C1orf54, KLRC1, JSRP1, ACOT7, CFL2, C11orf96, EMILIN1, FGD4, CXCL1, DPF3, TF, MAN1A1, SDR16C5, AKR1C1, ITGA6, PRRX1, MFGE8, CCN1

Column: pcbi.1010761.s009.xlsx-Fib_GEMs-V77
Genes (18): BIRC5, RGS4, SLC11A1, C1R, FGFBP1, AMZ1, S100A4, LGALS3BP, NFKBID, CTBS, IFITM1, PTHLH, MRTFB, SNX9, TXN, KRT14, SPTBN1, TUBB2A

Column: pcbi.1010761.s009.xlsx-Fib_GEMs-V78
Genes (19): ALDH3A1, LAMA4, S100Z, PTPRG, SERPINB7, FGL2, VIM, COX7A1, MARCKSL1, CHN1, TMPRSS6, UTF1, PCOLCE, COL6A1, PADI4, SLC38A12, CCL21, ADAMTS4, HSPB1

Column: pcbi.1010761.s009.xlsx-Fib_GEMs-V79
Genes (18): CCNB1, NR4A1, YBX3, SCT, TMEM176B, AGAP4, KRT5, FILIP1L, CSTB, LAMP3, CST1, ECM1, APCDD1, FOSB, CRYAB, ASPN, PID1, CD69

Column: pcbi.1010761.s009.xlsx-Fib_GEMs-V80
Genes (19): RCBTB1, SERPINB5, NFKB1, ZBTB39, MT1X, MYLK, TNFRSF13C, P4HA2, MMP3, BASP1, C5AR2, LGALS1, APLNR, MARCKS, AHNAK2, PPFIBP1, SRGAP2C, SIT1, ASGR1

Column: pcbi.1010761.s009.xlsx-Fib_GEMs-V81
Genes (16): ACVRL1, MAP1B, VSIG4, SELENOM, SEC23A, EHF, IGFBP4, ADA2, EMP1, SNAI2, GALT, SMCO4, EBF1, IFI6, TUBA1B, KCNE1

Column: pcbi.1010761.s009.xlsx-Fib_GEMs-V82
Genes (18): TRPS1, S100A8, BEX3, ADAMDEC1, EPB42, IFITM3, MMP9, TMEM45A, CST1, COL6A2, TNFRSF4, SELENOM, RHOB, ID3, SLC30A1, OSCAR, KCNMA1, DRC8

Column: pcbi.1010761.s009.xlsx-Fib_GEMs-V83
Genes (18): TCTN3, CNN3, TNFAIP6, MT1H, MFAP2, CBR4, SCPEP1, ARL5B, MTM1, SPRR2A, TINAGL1, DYSF, EPCAM, TMEM140, LOXL2, S100A11, RAB13, MSMB

Column: pcbi.1010761.s009.xlsx-Fib_GEMs-V84
Genes (17): NNMT, CEBPD, FGFBP2, TIRAP, DRAXIN, MAST4, MTMR11, CD248, MMP1, FXYD3, OLFM2, ERO1A, ENPEP, CALHM6, NUSAP1, DRC12, CD59

Column: pcbi.1010761.s009.xlsx-Fib_GEMs-V85
Genes (17): TACSTD2, SHD, ANGPT2, LAMB2, TIMP2, NRAS, ICAM1, VIPR2, MT2A, TNFSF13B, RAB3D, HSP90AA1, RPL3, SESN3, COL5A2, KRT16, CLEC11A

Column: pcbi.1010761.s009.xlsx-Fib_GEMs-V86
Genes (18): HTRA3, CD247, USP18, SPHK1, FN1, TSPAN4, SRPX, ASPSCR1, LUM, TUBA1B, SERPINA1, PRCD, SFN, PRKCH, RNF14, LBH, TDO2, RHOB

Column: pcbi.1010761.s009.xlsx-Fib_GEMs-V87
Genes (18): CD300LF, LHFPL6, PAGE2, UBA1, CRIP2, NFIL3, LRRN3, MARCO, ETV2, CLEC4C, TSC22D1, GPX3, MDK, DCN, LUM, COL5A1, HOPX, USP22

Column: pcbi.1010761.s009.xlsx-Fib_GEMs-V88
Genes (19): ALDH3B1, MYADM, BCAM, DDIT3, WNT5A, MMP2, MFGE8, VCAM1, CLDN10, LIPE, CXCL5, SPRR3, MYL9, CR1, NR2F2, LPL, WDR6, EMCN, EGR1

Column: pcbi.1010761.s009.xlsx-Fib_GEMs-V89
Genes (15): SERPINF1, ITGA1, UPF3B, DERL3, ZFP62, SPTBN1, PRDX1, TMEM176A, CENPF, HS3ST3B1, PDLIM5, EPAS1, GJA1, MNDA, GJB2

Column: pcbi.1010761.s009.xlsx-Fib_GEMs-V90
Genes (18): CTSC, RDH11, PLAC9, IFITM1, TOB2, IFIT1, TUBB, ACTG2, CHST13, SRPX, IER3, CAV2, KLRC4, DOCK9, VIM, GREM1, CCNB2, GASK1B

Column: pcbi.1010761.s009.xlsx-Fib_GEMs-V91
Genes (16): DTX3, PAPPA, PLXDC1, GPBAR1, OLFM2, GPRC5A, C12orf42, GSTP1, LAYN, ING5, LAMB3, QSOX1, SP3, ANXA1, SPARCL1, TCIM

Column: pcbi.1010761.s009.xlsx-Fib_GEMs-V92
Genes (18): ADAMTS2, BLVRB, KLK11, FSD1, NPC2, DUSP5, TLE4, COL6A2, COL4A2, CREB5, HSPB1, TSC22D1, FABP5, CCN2, PDGFRB, RNF125, RAB3D, ELF3

Column: pcbi.1010761.s009.xlsx-Fib_GEMs-V93
Genes (18): SNCG, LAYN, S100A14, CTSB, ZFR, CAVIN3, FN1, MASP1, CAV2, VPREB3, SAMD4A, LRRC8C, C17orf67, ITM2A, TWIST2, CDKN1A, CLEC4A, NDRG1

Column: pcbi.1010761.s009.xlsx-Fib_GEMs-V94
Genes (18): LIG4, MAP1B, IFIT3, PRSS23, TUBA1A, MMRN1, MMP10, GASK1B, CCPG1, THBS2, RAB31, HSP90AA1, SSTR3, SERPINE1, DDX3Y, CTSV, ECHDC2, WFDC2

Column: pcbi.1010761.s009.xlsx-Fib_GEMs-V95
Genes (18): TIMP3, YLPM1, RPS27, ZBTB38, GPR162, ELK3, C11orf96, DAB2, PPFIBP1, TMPRSS11A, INHBA, S100A4, UACA, SMOC2, PAEP, EDEM3, ZNF284, CDKN3

Column: pcbi.1010761.s009.xlsx-Fib_GEMs-V96
Genes (17): IFITM3, CCNB2, TUBA1B, CLEC7A, DHRS3, F3, TBL1X, ACTA1, IGFBP6, GFOD1, TXN, TCEAL9, SERPINE1, LGALS3BP, TRIM8, SHC1, PTMA

Column: pcbi.1010761.s009.xlsx-Fib_GEMs-V97
Genes (16): GPX1, CDC42EP4, SLN, GNS, GEM, IL11, COL5A2, TNFAIP2, PLTP, RBP1, OASL, RARRES2, GJB2, CSF1R, TPM1, GSPT2

Column: pcbi.1010761.s009.xlsx-Fib_GEMs-V98
Genes (17): ADAMTS1, SERPINB5, EPAS1, MATN2, OLFML2B, PXDN, HBEGF, COL5A1, SLC25A36, CMPK2, YPEL2, PLAGL1, GREM1, GJA4, PLXNC1, FANK1, CPE

Column: pcbi.1010761.s009.xlsx-Fib_GEMs-V99
Genes (17): FXYD7, SERINC5, IFIT1, NNMT, SERPING1, C1S, SLC16A3, PSME4, CLEC4G, GAB2, SNCG, YPEL2, IL13RA2, TUBA1C, KRTDAP, RBM15, CAV1

Column: pcbi.1010761.s009.xlsx-Fib_GEMs-V100
Genes (17): CNN3, H4C3, MFAP2, GPR171, CD74, S100Z, MT1E, ZNF586, TMEM40, CALD1, RDH5, WNT5A, TMPRSS6, TLNRD1, TUBB, CXCL1, ITGA5

Column: pcbi.1010761.s009.xlsx-Fib_GEMs-V101
Genes (18): DUSP4, KCNE4, PCSK5, RPS3, CXCR5, LST1, UACA, CPQ, STEAP2, LGALS1, PGF, CEP290, KIF20B, MYH11, TIMP1, ERMP1, ISG20, NEXN

Column: pcbi.1010761.s009.xlsx-Fib_GEMs-V102
Genes (19): FNDC3A, FBLN7, RAB37, PLXND1, TIMD4, PLBD1, CD55, TCEAL9, CDYL2, CMTM8, HMGB2, CXCL12, IL12RB1, IGFBP7, SULT1A1, MT1E, ACKR4, EBF1, CAV1

Column: pcbi.1010761.s009.xlsx-Fib_GEMs-V103
Genes (17): CD163, CREB5, SF3A2, FSTL1, RAB31, PLIN2, WIPF3, HAS2, S100A11, MS4A6A, ZNF227, SYNGR1, ACTN1, KRT81, CD59, JUP, SPINT2

Column: pcbi.1010761.s009.xlsx-Fib_GEMs-V104
Genes (15): AMTN, TMT1A, CCDC174, WIPF3, DCN, ING1, GAPDH, HES1, ZNF585B, HNMT, ADAM15, COL6A3, SMOX, MRGPRF, SNAI2

Column: pcbi.1010761.s009.xlsx-Fib_GEMs-V105
Genes (19): MZB1, EVI5L, TNIP3, HGSNAT, MUC16, ISG20, ADAP2, SOX9, LAPTM4A, ARL4A, APOE, PMEPA1, ECE1, PRRX1, ZBTB16, HBA2, ISLR, CCDC102B, NNMT

Column: pcbi.1010761.s009.xlsx-Fib_GEMs-V106
Genes (18): NR4A3, RHOB, HAS1, PBXIP1, DAB2, ACTC1, TMEM45A, BEX4, POSTN, OTOA, EMP1, NECTIN2, IFI30, GCHFR, MCAM, NDRG2, CFH, BANK1

Column: pcbi.1010761.s009.xlsx-Fib_GEMs-V107
Genes (18): CNR2, DPYD, MUC1, S100A4, STEAP1, TNFRSF12A, SLCO2A1, LCE3D, ID3, TMCC3, NFATC1, IL2RA, BTG1, FAS, COLEC12, MRPL10, P4HA2, SENP7

Column: pcbi.1010761.s009.xlsx-Fib_GEMs-V108
Genes (19): ADGRF5, HERC5, TCEAL9, TNC, RAI14, CNR2, JUN, NDRG1, PXDN, TGFBR3, CLEC12A, C1QB, PHLDA1, RABGAP1, SERPINH1, ZNF707, ECM1, ABCD1, RECQL

Column: pcbi.1010761.s009.xlsx-Fib_GEMs-V109
Genes (16): FABP5, CD22, ALDH2, YPEL4, EBF1, TNFRSF12A, CD93, BMPR2, PSAP, CFB, RORA, DUSP5, HSP90AA1, PLAC9, ACKR4, CLDN4

Column: pcbi.1010761.s009.xlsx-Fib_GEMs-V110
Genes (19): CPEB2, DRC2, SLC2A3, ID4, DUSP6, SOCS1, CD68, DSC3, FGR, ICA1L, PDPN, MYL1, FBLN2, S100A11, TGM1, ASAH1, THY1, NAMPT, TRAT1

Column: pcbi.1010761.s009.xlsx-Fib_GEMs-V111
Genes (18): FEZ1, DRC2, CCL2, S1PR3, S100A6, LAMP5, AEBP1, INHBA, PLB1, NPC2, SERPINE1, MKI67, CRYZL1, LYL1, CRISPLD2, AGR3, CTSB, ALDH1A1

Column: pcbi.1010761.s009.xlsx-Fib_GEMs-V112
Genes (16): GLIPR2, ARMC8, MSLN, ATP13A3, LMCD1, F8A1, PRDX1, CDK1, MARCKS, SPON2, PPP3CB, CEACAM6, LYNX1, LUM, CLDN7, MIDN

Column: pcbi.1010761.s009.xlsx-Fib_GEMs-V113
Genes (18): COL12A1, ALDH1A3, RIT1, MME, ANKFY1, HES4, SNCA, CRISPLD2, NSUN5, SLA2, CLDN1, CCDC170, CTTN, C1QB, LMNA, HSD11B1, PMP22, CCDC7

Column: pcbi.1010761.s009.xlsx-Fib_GEMs-V114
Genes (18): MFAP2, GCA, CLIC5, AHNAK2, TPM1, ATF3, MAP3K7CL, BTG1, PPM1F, ALDH2, JAG1, ENO2, FTL, PTN, PDPN, COL6A3, GAS6, BPIFB1

Column: pcbi.1010761.s009.xlsx-Fib_GEMs-V115
Genes (19): MAP3K11, AHNAK2, APOL2, ANKRD28, BGN, RECQL, CCDC80, PLOD2, PMP22, CD40, PELI1, FCMR, TNFRSF4, CCDC88B, KLHL24, MAFB, UGDH, BICC1, COX4I2

Column: pcbi.1010761.s009.xlsx-Fib_GEMs-V116
Genes (18): BIRC5, GPX2, TIPARP, RCAN1, ALOX5AP, CISH, MPZL2, FDCSP, LAMC1, ANPEP, NCOA7, FBN1, NFIB, SGK1, XBP1, PAX5, EIF5A2, FBXO21

Column: pcbi.1010761.s009.xlsx-Fib_GEMs-V117
Genes (16): TGFBR3L, ID3, RFWD3, MAPKAPK2, IGFBP6, STAB1, GPX1, ZNF385A, COL7A1, NCOA4, COL8A1, ID2, TRIOBP, CCL4L2, BATF3, PAX5

Column: pcbi.1010761.s009.xlsx-Fib_GEMs-V118
Genes (17): FBLN7, YBX3, GRN, GREM1, ZNF8, ARK2C, FGF7, TUBA1B, ADAM19, ECM2, CDC42EP4, HYCC1, CHI3L1, SCIMP, PDLIM1, TRAPPC2, PAX5

Column: pcbi.1010761.s009.xlsx-Fib_GEMs-V119
Genes (17): ACTA2, PPP1R14B, MMP14, RAI14, SHPRH, CREB3L2, TREM2, C1orf162, APBA2, CA9, C2, TUBB2A, CEBPD, PARD6A, FTH1, GRN, TYMP

Column: pcbi.1010761.s009.xlsx-Fib_GEMs-V120
Genes (18): LOXL2, QSOX1, VSTM1, BIRC5, PDGFB, NR2F2, INSIG1, PAPPA, IL33, RNF24, ITFG1, PRDX1, VMO1, SOD2, STATH, ANGPTL2, HASPIN, TSC22D1

Column: pcbi.1010761.s009.xlsx-Fib_GEMs-V121
Genes (17): ATP1A3, CAVIN1, PTPN12, PLEK, ADTRP, CP, ATP2B1, ABLIM1, ZKSCAN2, DCN, TINAGL1, ACTN1, ASAH1, ARHGEF40, ADAMTS6, PXN, SCT

Column: pcbi.1010761.s009.xlsx-Fib_GEMs-V122
Genes (17): CEP128, GEM, ACKR3, SFRP2, CCDC144A, RNF138, TUBA1A, KRT8, SLC40A1, KLC1, MYCL, IGFBP2, TUBB, ETV1, SCG5, GRAP, IER3

Column: pcbi.1010761.s009.xlsx-Fib_GEMs-V123
Genes (16): ZEB1, NPC2, THBS1, QSOX1, ACTN1, F3, PALM, PTPRE, TSPAN1, PTP4A3, NBPF10, CHN1, STEAP1, SLC2A14, GLUL, ZSCAN18

Column: pcbi.1010761.s009.xlsx-Fib_GEMs-V124
Genes (19): ZNF571, NAIF1, KCNE3, ARHGAP19, COL6A1, FKBP11, CKLF, GRN, RRM2, DKK3, PROK2, DST, PHLDA1, CAV2, PLAU, ITM2A, GRK3, TNFSF4, GAS6

Column: pcbi.1010761.s009.xlsx-Fib_GEMs-V125
Genes (18): GGT5, VIM, DKK3, APP, HAS2, PDGFD, S1PR5, PSAP, TLR4, P4HTM, NPW, SOBP, PTX3, TIPE1, SLC25A38, VCAN, ATF3, GCLM

Column: pcbi.1010761.s009.xlsx-Fib_GEMs-V126
Genes (18): PDLIM3, TGFBI, INTS6L, CEACAM4, ACTC1, RGS3, ODAPH, PRDX1, SNX18, AKT2, CD8A, AFAP1L2, ANXA1, TCF4, TPK1, PFKFB3, NCCRP1, GUCY1A1

Column: pcbi.1010761.s009.xlsx-Fib_GEMs-V127
Genes (18): FANK1, BACE2, SLC25A37, MYL1, WFDC2, URI1, IL2, UXS1, CFB, SDC2, IER2, DMKN, NFKBIB, CCN2, IGFBP7, UPP1, ZNF385A, TPM1

Column: pcbi.1010761.s009.xlsx-Fib_GEMs-V128
Genes (19): TMEM100, ITGAM, KIF5C, ADAMTS4, TCF4, USP53, TAMALIN, ZNF813, ZNF644, CXCL14, CFH, MATK, H1-0, TNFAIP3, FHL3, BLVRB, MYL9, TPPP3, TASOR

Column: pcbi.1010761.s009.xlsx-Fib_GEMs-V129
Genes (16): RCAN2, DIRAS3, TRMT10C, PI3, JUNB, CKS2, NFKBIA, GNG11, ENTPD1, CLEC10A, PIP, BTG2, GATD3, APOE, PLAT, RAB3GAP1

Column: pcbi.1010761.s009.xlsx-Fib_GEMs-V130
Genes (17): C19orf33, H1-0, TSC22D2, PPIC, ATXN1, DLL4, EPB41L3, CXCL9, PLOD2, SH2D2A, SERPINF1, NBPF3, CENPL, AEBP1, H2AZ1, LAMA4, NAIP

Column: pcbi.1010761.s009.xlsx-Fib_GEMs-V131
Genes (16): MYC, AEBP1, OPRM1, ISG15, C20orf204, ACTB, DST, TCF4, CAVIN2, TUBA1A, CTSG, PLAU, SHD, GNPAT, TRIM46, HK3

Column: pcbi.1010761.s009.xlsx-Fib_GEMs-V132
Genes (19): KCNMA1, SERINC2, ZNF320, SPHK1, POLR1F, P2RY8, PABPC1L, RGS16, WFDC1, PPIF, ANGPTL4, DAB2, CALML5, NHERF2, ADAP2, SPRR3, MT1E, TMEM176B, CRABP2

Column: pcbi.1010761.s009.xlsx-Fib_GEMs-V133
Genes (19): GPX3, JAKMIP1, MYLK, RND3, PRSS23, JUNB, CHSY1, CATSPER1, PLEKHA1, SLCO2B1, ACP6, F2R, PLTP, KLHL24, NOXA1, CPE, SLC2A3, CD36, SGPP1

Column: pcbi.1010761.s009.xlsx-Fib_GEMs-V134
Genes (16): ACTA1, GJA4, VCAN, DCN, PLPP3, UBE2C, CTSK, KLF2, RTP4, EPHA4, EPM2AIP1, C12orf75, CALD1, ZNF77, CES1, EMP1

Column: pcbi.1010761.s009.xlsx-Fib_GEMs-V135
Genes (18): RAB9A, FAP, TDRD7, ACSS1, AKAP12, ZEB2, BACE2, COL1A2, PAK1, SAMD9, GPR68, ITIH5, CTBP1, PILRA, CTSD, SLFN12L, C1QA, KRT4

Column: pcbi.1010761.s009.xlsx-Fib_GEMs-V136
Genes (17): ATG16L2, TDRD9, C11orf96, FIBIN, RCN3, ASB1, IFI6, CCND1, SMOC2, CRISPLD2, CLEC4C, PGF, MMP12, HEY1, ESAM, AZI2, PASK

Column: pcbi.1010761.s009.xlsx-Fib_GEMs-V137
Genes (19): IER2, TMEM45A, S100A2, DRAM1, CDK6, KDR, SPINK6, DNAJB4, TNFRSF18, LILRA5, HTRA1, AP1G2, C1S, HCAR2, SLFN12L, SLC40A1, STX12, ITGB6, HP

Column: pcbi.1010761.s009.xlsx-Fib_GEMs-V138
Genes (18): HTRA3, GPX1, TFDP2, RAD51B, SELENOM, TCEAL9, AGO2, MMP2, GNG4, SUGCT, ELMO1, TYW1B, LTB, SCML4, SESN3, TMF1, MMP14, OTOA

Column: pcbi.1010761.s009.xlsx-Fib_GEMs-V139
Genes (19): PLAU, MAP1A, MATN3, PTP4A3, PRKAR2B, NOTCH4, AHR, ERRFI1, FANCB, PTMA, NRG1, LAPTM4A, XBP1, RALGAPA2, TSPAN4, TMEM71, CPQ, BEX3, KLF10

Column: pcbi.1010761.s009.xlsx-Fib_GEMs-V140
Genes (18): CTSL, MAP1LC3A, BACH1, RAMP2, SPHK1, ASGR1, KRT19, FLT4, ENTPD1, THBS1, HILPDA, CD27, IL1A, PLK1, MT1M, ZNF626, CYGB, KREMEN2

Column: pcbi.1010761.s009.xlsx-Fib_GEMs-V141
Genes (18): COL11A1, HSP90AA1, LOXL1, PLXDC1, PKIG, SOCS7, PALMD, COL6A3, C1R, PXK, ARMC2, MEF2C, NGDN, ACTG2, BST1, HGS, WRN, ELK3

Column: pcbi.1010761.s009.xlsx-Fib_GEMs-V142
Genes (17): AKR1C1, FBLN5, SYNM, TNC, STRADB, CXCL11, PRAM1, ZNF83, GGT5, UBASH3A, TWIST2, NR4A2, ARHGAP29, DENND11, ENHO, COL13A1, HEXIM1

Column: pcbi.1010761.s009.xlsx-Fib_GEMs-V143
Genes (17): AUTS2, NRP1, CACNA2D3, SMAD1, MARCKS, RPS27, LOXL2, FGFR1, SAT1, H2AZ1, CD209, HTRA1, CD8B, CEACAM5, C2CD3, SLC16A10, C12orf75

Column: pcbi.1010761.s009.xlsx-Fib_GEMs-V144
Genes (18): KLF4, GIMAP6, FRZB, IL6, CST3, ACTB, SLC2A11, ZNF169, BEX3, DCAF8, MT1E, CXCL11, IL32, TLR8, PSAP, ZNF506, TNFSF14, RASD1

Column: pcbi.1010761.s009.xlsx-Fib_GEMs-V145
Genes (16): SPARC, S100A16, CD4, FOLR3, ZNF577, CKAP4, CORO1C, TMEM100, PLB1, RRM2, CEBPB, INHBA, COL18A1, TNFRSF25, BNIP3, ZFAND2A

Column: pcbi.1010761.s009.xlsx-Fib_GEMs-V146
Genes (17): PTPRE, RBP7, KCNJ8, MT1X, MT2A, MFSD8, NR2F2, FSTL1, IGFBP3, RCOR3, TGFBI, ASAH1, DIRAS3, TMT1A, IVNS1ABP, SYNJ2BP, CDC20

Column: pcbi.1010761.s009.xlsx-Fib_GEMs-V147
Genes (16): ACP3, GNG11, OAF, RGS5, RGS4, SPTBN1, PIK3R1, PRDM1, ATP1B3, XCL2, CXCL8, TNFAIP2, AQP1, STRADA, COL14A1, RHCG

Column: pcbi.1010761.s009.xlsx-Fib_GEMs-V148
Genes (18): TMEM131, CST6, KRT18, MAP1A, OLFML3, COL1A2, TIMP1, PROK2, MVB12B, TXNIP, HCK, PPP1R15B, EPAS1, KCNJ8, COL18A1, H4C5, HES4, SRPX

Column: pcbi.1010761.s009.xlsx-Fib_GEMs-V149
Genes (19): PRSS23, CDKN3, INAFM1, SULF1, REV3L, PRR5, MYBL1, NPC2, GDF10, ZNF10, HCK, RAMP1, SLC2A1, MSR1, FNDC3B, SQLE, ZNF37A, CUL9, ARHGEF15

Column: pcbi.1010761.s009.xlsx-Fib_GEMs-V150
Genes (19): GDF10, DENND10, MALL, HMGCS1, LGALS3, CAVIN3, CD55, LRRC27, INO80B, COL18A1, SLC9A9, CEMIP, SMIM5, CFP, GLUL, DKK1, FMOD, LIMA1, ABCB1

Column: pcbi.1010761.s009.xlsx-Fib_GEMs-V151
Genes (18): RSAD2, ISG15, GAS7, INTS3, TMEM120A, NQO1, BLTP3A, RIPK2, DPYSL2, GPA33, CCNA2, NFE2, EXOC6, ZNF573, AXL, XBP1, MMP14, CKB

Column: pcbi.1010761.s009.xlsx-Fib_GEMs-V152
Genes (16): ZEB1, ABL2, ANKH, LRRC2, LOXL1, ANGPTL4, SWAP70, SERPING1, CYP27A1, MT2A, HDAC7, SERPINB13, PRELP, MDK, DLC1, ATXN7L1

Column: pcbi.1010761.s009.xlsx-Fib_GEMs-V153
Genes (16): IL13RA2, STAT4, BCL6, PDLIM4, SRRT, GZMB, PRRX1, NAMPT, CEMIP2, IGF2, RASD1, RRM2, CDC20, DGKQ, AP1S2, CRABP2

Column: pcbi.1010761.s009.xlsx-Fib_GEMs-V154
Genes (18): PDGFRB, NCF4, SLC6A14, MEF2C, NDRG1, GPR18, APLN, CCPG1, PLXDC1, ZNF567, ASPN, RAB13, SQLE, CKAP4, RPS29, ITGA2, ZNF638, PLXNB2

Column: pcbi.1010761.s009.xlsx-Fib_GEMs-V155
Genes (18): RPL7, TBX1, TUBB, CTSK, KCNE4, AMN1, GAS1, WNT5A, RIPOR2, MT1E, ATXN7L3B, MID1IP1, CADM1, CRYAB, SCX, TMEM144, ERN1, IFITM10

Column: pcbi.1010761.s009.xlsx-Fib_GEMs-V156
Genes (17): SRD5A3, AQP9, IFI6, LOXL2, SFXN3, MASP1, SSBP2, AGMAT, KBTBD7, LY9, RETREG1, CDH13, TNFAIP6, GADD45B, COL6A1, APP, PRSS27

Column: pcbi.1010761.s009.xlsx-Fib_GEMs-V157
Genes (17): CRACR2A, AKAP8L, KLF5, CCL3, BLOC1S6, CRYAB, SDC1, DEFB4A, CCL2, JMJD6, ENPEP, CD300E, S100A4, RCAN1, TCF4, ECM1, AGTPBP1

Column: pcbi.1010761.s009.xlsx-Fib_GEMs-V158
Genes (18): GPNMB, TMX3, NBL1, UCHL1, CRYAB, SLC39A8, FCSK, NTRK2, CA2, MRGPRF, IFITM1, MT1M, SNAPC1, RGS3, DENND4C, WWC3, CD28, DAAM1

Column: pcbi.1010761.s009.xlsx-Fib_GEMs-V159
Genes (18): CDH13, COXFA4L3, S100A4, TIMP3, HNMT, TMEM176B, DDIT4, CACNB1, CRY1, CDH6, BNIP3, LGALS2, TENT5C, GLUL, TRAT1, NUPR1, THBD, AXL

Column: pcbi.1010761.s009.xlsx-Fib_GEMs-V160
Genes (15): TOR1AIP2, LRP1, ANXA1, SERP2, WNT5A, PLAUR, CSTB, S100A16, BCL3, HSPG2, FOS, BPGM, KLHL20, THEM4, PMEPA1

Column: pcbi.1010761.s009.xlsx-Fib_GEMs-V161
Genes (18): ARL8B, BAMBI, FRZB, CXCL6, SOX17, C19orf47, FUOM, CPNE7, EPS8, CCND1, BOLA2B, PTMA, JDP2, KRT18, GSTP1, CALHM2, CHN1, SESN3

Column: pcbi.1010761.s009.xlsx-Fib_GEMs-V162
Genes (18): ATP1B3, STMN3, RPS3A, ARHGEF26, HSPG2, ZNF624, FOSB, CCR4, TOPORS, CD248, KIF13A, FADS3, SOCS3, SOX4, HDAC7, ARID4A, PTAR1, CCDC71L

Column: pcbi.1010761.s009.xlsx-Fib_GEMs-V163
Genes (19): SNAI2, ZCCHC18, PLBD1, AXL, CDC42EP3, MAGIX, RAB1B, PRSS22, SPHK1, COX4I2, PGF, CXCL6, ZNF644, IRAK3, IFRD1, AZGP1, SLC25A35, LAMB1, C11orf96

Column: pcbi.1010761.s009.xlsx-Fib_GEMs-V164
Genes (17): AEBP1, MCM5, WNT5A, UFL1, ZNF699, BATF, WDR5B, WFDC1, PHLDA2, P4HA2, SNED1, RPL23A, IGSF6, KLF9, MGLL, S100A16, TFPI

Column: pcbi.1010761.s009.xlsx-Fib_GEMs-V165
Genes (17): MARCKSL1, APP, COL3A1, NFAM1, EHBP1L1, CACNB1, RNPC3, ANKRD37, ARHGEF3, DIO2, ZNF830, FDCSP, CYYR1, OMD, CSF3, KLF9, ACTG2

Column: pcbi.1010761.s009.xlsx-Fib_GEMs-V166
Genes (18): EMILIN1, CD1E, PKIG, RAB12, RBP1, RAB13, GPR183, COL6A2, F2RL3, PLEKHB1, LAMB1, CCN1, CDC14A, ACTB, DUSP14, G2E3, PFN2, ENG

Column: pcbi.1010761.s009.xlsx-Fib_GEMs-V167
Genes (16): RPL23A, ZNF148, MAP3K3, MARCKS, APLN, SFRP1, SNX9, S100A2, IER5, CD81, B3GNT2, GSN, LRRC26, B3GNT7, UPP1, TREM1

Column: pcbi.1010761.s009.xlsx-Fib_GEMs-V168
Genes (17): RDH11, MAP1LC3A, INAFM1, TUBB2B, PXDN, S100A11, S100A16, AHR, MRPS31, SLC12A6, PRRX1, RFLNB, UBE2C, CAV1, CD2, C2CD4B, FGL2

Column: pcbi.1010761.s009.xlsx-Fib_GEMs-V169
Genes (14): DUSP14, GPX2, MAGEH1, FADS3, GEM, MSH3, POU2F2, VPS13C, KRT6C, HEG1, MAL2, LHFPL6, SH2B3, CTSC

Column: pcbi.1010761.s009.xlsx-Fib_GEMs-V170
Genes (16): PRDX1, FGFR1, YJEFN3, DUSP22, LPCAT2, CCDC71L, ZNF83, CLU, GOLGA4, PLOD2, ADHFE1, GNG11, TSPAN4, ADGRG3, MAFK, MT1X

Column: pcbi.1010761.s009.xlsx-Fib_GEMs-V171
Genes (15): RGS16, CCNB2, AOPEP, SNTB2, RHOBTB3, VAMP4, NR4A1, PDLIM1, MSC, ADAMTS9, FBP1, RELL2, RFXAP, CD70, SOX4

Column: pcbi.1010761.s009.xlsx-Fib_GEMs-V172
Genes (17): HEY1, SLAMF1, SDC2, SLC2A3, ELP2, JUNB, APOL3, SORT1, AXL, PALMD, MEGF9, MAML3, NR4A2, TBPL1, SAP30, YBX3, CTHRC1

Column: pcbi.1010761.s009.xlsx-Fib_GEMs-V173
Genes (16): OAS3, SPRY1, DKK1, RRAS2, GEM, WDFY1, KLHL9, SIRT1, RPS29, FXYD1, SH2D3A, ASS1, SLC16A3, CALML5, ANGPTL4, STAT6

Column: pcbi.1010761.s009.xlsx-Fib_GEMs-V174
Genes (18): BTG1, RECK, ITGAE, LGMN, ARRDC3, HSPG2, SLAMF6, CMTM4, RND3, EHMT2, COL15A1, TEP1, EMP2, CSF2RB, LAX1, RBP1, HERC2, AOC1

Column: pcbi.1010761.s009.xlsx-Fib_GEMs-V175
Genes (16): IER2, SERPINE2, GPM6B, PKIG, SRD5A3, PSME4, MSMB, ACLY, LCE3D, XBP1, LYN, GADD45A, ATXN7L3B, ACAT1, SLC25A26, JUN

Column: pcbi.1010761.s009.xlsx-Fib_GEMs-V176
Genes (18): MT2A, THEMIS, SDC4, RRAD, SOCS3, ANKRD22, ELL, LCN2, LIN7A, SPRY1, TNC, ID1, RAB31, RIN2, CD81, TFPI, HYAL2, HOXD8

Column: pcbi.1010761.s009.xlsx-Fib_GEMs-V177
Genes (15): MCOLN1, PCDH12, CREBZF, AFF3, ACTN1, NR3C1, CYP24A1, TNFRSF11B, RGS3, CKAP4, CTSK, PNP, SLC4A7, TNFRSF21, HRH2

Column: pcbi.1010761.s009.xlsx-Fib_GEMs-V178
Genes (19): HTRA3, CLEC11A, C19orf38, LUM, NDRG1, PLXDC2, NTS, OASL, ITK, EID2B, PRSS27, PTCH2, COL4A1, MFGE8, TLE1, AP1G1, CKAP4, AMPD3, GAS1

Column: pcbi.1010761.s009.xlsx-Fib_GEMs-V179
Genes (19): FCAR, PDE4DIP, MYADM, USP10, ZBTB20, IVL, DUSP23, ITGA5, ANKRD37, FMOD, KRT75, ARMCX3, NLRP1, SERPINB4, NINJ2, COL4A2, SEMA3A, FCN1, CD7

Column: pcbi.1010761.s009.xlsx-Fib_GEMs-V180
Genes (17): EBF1, PELI1, MX2, CTHRC1, DYNC1LI2, TNFRSF11B, ITM2C, CCNL2, MYC, CD209, BASP1, CBLL1, PSCA, CST3, TRAF1, AKR1C2, EGR2

Column: pcbi.1010761.s009.xlsx-Fib_GEMs-V181
Genes (17): KBTBD2, HELLS, SGIP1, ST3GAL1, TPM2, ZNF385A, ING1, TOB1, ANKRD28, PTCRA, HSDL1, FBN2, ADAMTS5, FIBIN, NID1, AP2B1, TUBB

Column: pcbi.1010761.s009.xlsx-Fib_GEMs-V182
Genes (16): PGGT1B, B4GALT1, NTS, PYGL, DCP1A, H2AZ1, WDR54, DMXL2, KCNE4, PTGS1, CXCL2, SORBS2, SPRY1, CREB1, HILPDA, B3GNT2

Column: pcbi.1010761.s009.xlsx-Fib_GEMs-V183
Genes (18): ZNF160, IL6, FAP, PLIN2, ENPEP, NECTIN2, TXNIP, PPM1K, PECAM1, MUC4, TOP2B, MS4A4A, TUBB4B, TNC, PGM2L1, ZNF597, LRP1, CSGALNACT2

Column: pcbi.1010761.s009.xlsx-Fib_GEMs-V184
Genes (17): CARD11, CKAP2, ZNF652, UPK1B, G0S2, GADD45A, KPNA2, ZNF253, IGFBP6, FMOD, TCIM, CNKSR3, CD200R1, ANKRD28, GUCY1A1, PDLIM1, FSAF1

Column: pcbi.1010761.s009.xlsx-Fib_GEMs-V185
Genes (19): MMP23B, IGF2, SPRR2B, TBC1D24, GNG4, GADD45B, SPAG9, XPC, ID2, IFRD1, GASK1B, HAS1, GPX1, PPP2R2B, APCDD1, PTMA, TMEM170B, TMED5, UXS1

Column: pcbi.1010761.s009.xlsx-Fib_GEMs-V186
Genes (17): PPM1K, THBS2, SETX, SELENOO, RGS3, CAPG, TUBB, PDGFRB, HS3ST3B1, CAVIN1, IFI27, SCAPER, CENPM, SOCS3, CEBPD, GNAQ, LYAR
